Paper: PMC7182534
Gene lists read by software from the paper's tables and supplementary files (Rummagene). Names were converted to human gene symbols, whatever the organism studied; row order is not kept.

Column: 41435_2019_89_MOESM7_ESM.xlsx-Sheet1-MSGWAS_Associated_Gene
Caption: affects 2.18 Gb and including one-third of genes, we would expect by chance that >**6**  Supplementary Information 6
Genes (41): B4GALT5 BACH2 BCAS1 BCL6 C1orf52 CD28 CMC1 CSF2RB CTLA4 CXCR5 CYP24A1 DDX6 EOMES ETS1 ETV7 EXOC6 FAM76B FCRL2 FCRL3 FRMD6 FUCA2 GNG2 HHEX IGSF23 IRF8 JAK1 LBH MAF NDFIP1 PRR5L PVR RAD51B RBM43 RUNX3 SLC9A8 SPRY4 SYDE2 TNFSF14 TRAF3 WWOX ZFP36L1
